Source: Rummagene, which extracts columns of genes from supplementary tables. Genes are given as human symbols even where the study used another organism, and not in the table's order.

Genes (320): GJB4, GRIN2B, CACNA2D4, P2RX4, CACNA1F, KCNA5, ANO6, KCNS1, TRPV1, GABRQ, SCNN1D, AQP10, TPCN2, KCNU1, GABRA2, TPCN1, P2RX6, KCNMA1, SCNN1A, GRID1, TRPC1, KCNJ14, KCNA7, KCNC4, PKD2L2, KCNG1, KCNK5, GJB2, ANO8, GABRA1, CLCN3, HCN4, BEST3, HTR3D, TRPV4, GRIK5, CHRNA1, GRIK3, CHRNE, LRRC8B, AQP6, SCN8A, GJB5, GJD2, GRID2, KCNH2, KCNK18, CACNA1C, GJA4, P2RX5, KCNH3, VDAC1, CLCNKA, KCNN4, KCNJ9, KCNQ1, CLIC3, KCND1, GRIN2D, KCNJ3, GABRR1, SCN1B, KCNK4, NALCN, KCNJ15, CACNG8, KCNK3, CACNA2D1, HTR3C, HCN3, CACNA1I, CNGB1, CACNB1, P2RX1, SCN11A, GRIN1, CHRNB2, GJC2, KCNA1, CACNB4, CACNG6, KCNC1, SCN9A, CACNA1E, TRPV2, GABRB3, KCNK17, CLIC5, SCN1A, TRPV3, TRPC6, KCNG3, TRPM2, GJC3, CNGA2, KCNJ13, SCN4B, HVCN1, CATSPER2, GABRA5, CHRNA4, GABRB2, RYR1, KCNJ12, AQP4, GJB6, CLCNKB, BEST1, GJA3, SCNN1G, KCNJ8, VDAC3, SCN3B, GRIK1, LRRC8A, MIP, ANO5, MCOLN1, GLRA2, GJB3, AQP2, KCNK7, ANO4, CACNA1S, BEST2, VDAC2, CHRND, CATSPER3, SCN2A, ASIC1, GABRA3, CACNG2, CLIC4, CACNG4, CACNA1B, CHRNA2, TRPC4, CHRNA6, ASIC4, GABRE, CHRNA5, CLCN6, KCNQ2, CLIC2, CACNG7, ANO7, KCND3, CLCN7, KCNK16, AQP1, CACNA2D2, ZACN, P2RX2, AQP3, CACNA2D3, P2RX7, KCNK15, GRIA2, CHRNB3, CACNA1H, KCNS3, KCNH7, CHRNA3, KCNG2, KCNQ5, PKD2, KCNV2, GRIN3A, KCNK6, AQP7, CACNG5, KCNH4, KCNJ1, SCNN1B, CHRNA7, CLCN5, GABRR3, KCNA2, KCNG4, CACNA1D, KCNH1, KCNB2, KCNC2, GJD3, GABRG1, CATSPER1, KCNK1, SCN3A, CHRNB1, BEST4, CLCN1, CHRNG, CNGA1, KCND2, GRIA3, KCNJ10, AQP8, KCNJ18, SCN4A, P2RX3, RYR2, KCNV1, CHRNA10, CATSPERD, GJE1, KCNN1, KCNA6, CLCN4, GABRB1, TRPM8, CACNA1G, CACNB3, TRPC7, KCNK13, KCNA10, CNGB3, KCNK10, KCNH6, KCNJ16, GRIN3B, GJA1, GJA10, GRIK4, TRPC3, TRPC5, CHRNA9, KCNK12, TRPM4, ANO1, KCNJ5, GRIA4, MCOLN2, GABRR2, KCNC3, HCN2, SCN10A, TRPM3, GRIA1, CATSPERB, TRPV5, TRPM7, GJB7, GABRA6, GABRP, KCNS2, KCNA3, KCNA4, KCNK2, AQP9, GABRA4, KCNH8, CATSPER4, LRRC8D, TRPM1, CACNA1A, GLRA3, KCNH5, KCNQ4, GJA8, KCNT1, CHRNB4, SCN2B, GABRG2, CACNB2, GLRA1, GJD4, GLRB, AQP11, ANO10, TRPM5, KCNN2, HTR3E, LRRC8E, CNGA4, HTR3B, CNGA3, GJB1, CLIC1, KCNN3, ANO2, ASIC2, CACNG3, LRRC8C, KCNJ4, KCNT2, CATSPERG, ANO9, TRPM6, KCNJ2, GRIN2A, CLIC6, ITPR1, KCNJ11, GABRG3, PKD2L1, GJA9, CACNG1, ANO3, GJC1, GABRD, RYR3, AQP5, TRPA1, SCN5A, GRIK2, HCN1, KCNF1, ITPR3, TRPV6, CFTR, GRIN2C, GJA5, CLCN2, KCNQ3, MCOLN3, KCNJ6, ASIC3, KCNB1, ITPR2, KCNK9
Column: Table_2.xlsx-323_ion_channel_genes-HTR3A
Caption: ( Figure 2C ), 323 ion channel genes were obtained and are summarized in **Table S2**  The 323 ion channel genes  Click here for additional data file

Genes (351): CLCN3, TRPV5, KCND2, GJB6, BEST4, KCNQ5, KCNH4, CLIC3, AQP3, CHRNA9, TRPM3, KCNK1, GABRA3, HTR3D, CACNA2D4, GRIN2D, CLIC2, TRPC6, KCNK5, TRPC5, SCN2A, CLCN6, CLCN7, ANO6, LRRC8C, KCNN3, SCN1B, KCNH3, KCNJ4, GABRQ, KCNJ2, MCOLN1, GJD4, ASIC1, PIEZO1, CACNA1H, CACNG7, GJD2, KCNK13, CACNA1G, KCNH6, KCNA1, ASIC2, KCNQ1, CLCNKB, KCNT2, KCNB1, STIM1, ANO8, CACNG6, GLRA1, KCNE4, RYR2, KCNA10, KCNC3, KCNJ9, GRIN1, RYR1, NALCN, TRPV3, KCNC4, GRIA3, GABRE, AQP6, SCN4B, KCNK2, SCNN1G, ANO1, KCNE1, KCNS1, CHRNA7, GABRA6, AQP12A, VDAC2, CACNA2D3, KCNT1, KCNJ6, KCNH1, GJA4, SCN3B, KCNG1, P2RX7, KCNJ5, CACNB1, TRPC7, KCNV1, ORAI1, CLIC1, GABRG3, TRPC4, GRIN2B, KCNV2, HTR3A, GJA10, CACNG2, SCNN1B, STIM2, KCNH7, GRIN3B, HTR3B, GJC2, KCNA7, PKD2L2, ANO7, CHRNB3, PANX2, KCNJ1, GABRA5, GABRB1, CATSPER1, GABRR3, KCNA3, LRRC8D, BEST3, LRRC8B, GABRB3, SCN4A, KCNK17, TRPM6, CACNB3, CACNA2D2, CATSPER3, GRIK2, CNGB1, CACNG4, GABRA2, GABRP, GJA9, CHRNA10, CFTR, ZACN, TRPM8, CACNA2D1, GLRA2, TRPC3, KCNAB3, BEST2, CLCNKA, GJC3, ITPR2, TRPV2, ASIC4, RYR3, ANO5, GJB3, GABRB2, CLCC1, GRIA1, HVCN1, KCNE3, KCND3, SCN10A, GJA3, TRPV6, KCNG4, HTR3E, AQP7, GRIN3A, CLCN4, P2RX3, AQP11, KCNJ11, KCNK15, KCNK10, CATSPERD, AQP10, KCNJ12, CHRNA4, SCN2B, GLRB, MCOLN3, CACNA1I, CLCN1, GRIN2C, CLIC5, HCN1, PKD2L1, KCNK16, TRPM2, CLCA1, LRRC8A, GRID1, GJC1, TRPV4, GABARAP, PIEZO2, KCNJ13, BEST1, KCNK18, PKD2, ANO4, ATP2C2, GJB2, KCNAB1, MCOLN2, ASIC3, CACNA1B, GJE1, AQP1, CHRNA5, CNGA3, CHRNG, AQP8, CATSPERG, GABRG2, ANO9, TRPM5, CACNA1C, GRIK5, KCNN2, GABRD, GRID2, BECN1, KCNH2, KCNK7, CHRNB4, ITPR3, GJD3, CLIC6, P2RX2, CNGB3, KCNK9, KCNE5, KCNK4, CLIC4, GABRG1, KCNMB4, CLCA2, GJB1, KCNS3, P2RX5, LRRC8E, GRIK1, GLRA3, CACNB2, TPCN1, AQP4, KCNN1, CHRNB2, AQP9, KCNMB1, KCNS2, TRPM1, KCNA5, GRIA2, P2RX1, CACNG5, KCNF1, KCNH5, KCNC2, HCN3, KCNJ15, CHRNB1, HCN4, KCNH8, KCNG3, GJB4, ANO3, KCNQ3, KCNB2, CATSPER2, CACNA1D, P2RX4, ORAI2, VDAC3, SCN1A, KCND1, CHRNA1, VDAC1, TRPA1, CHRND, KCNC1, GRIA4, CHRNA6, GRIN2A, PANX3, KCNK3, SCN3A, CACNA1E, MIP, CHRNA2, SCNN1A, GABRR1, GJA1, GJA5, KCNK12, KCNJ10, CACNA1A, CACNA1F, SCN7A, GABRA1, CACNA1S, AQP2, KCNN4, SCNN1D, SCN11A, CATSPER4, KCNG2, KCNU1, GABRR2, GRIK3, CACNG1, P2RX6, SCN5A, KCNJ8, CNGA4, TRPM7, GRIK4, SCN8A, CACNG3, ITPR1, GJB5, KCNMB2, CACNG8, KCNAB2, KCNA6, CHRNA3, KCNMB3, CATSPERB, KCNJ16, ORAI3, KCNQ2, GJA8, GJB7, KCNQ4, TPCN2, GABRA4, CNGA2, KCNJ14, AQP5, KCNJ3, PKD1, CHRNE, HTR3C, KCNJ18, HCN2, TRPC1, KCNK6, TRPV1, KCNA2, ANO10, SCN9A, CACNB4, ANO2, KCNA4, TRPM4, CLCN5, CNGA1, CLCN2, KCNE2, KCNMA1
Column: Table_2.xlsx-literature_review-PANX1
Caption: ( Figure 2C ), 323 ion channel genes were obtained and are summarized in **Table S2**  The 323 ion channel genes  Click here for additional data file

Genes (327): GRIK3, KCNA10, SCNN1A, GRID1, CATSPERZ, KCNJ16, CHRNA3, SCN2B, CLIC1, GRIK2, P2RX5, AQP3, P2RX4, AQP5, BSND, GJA1, CNGA2, GJC3, KCNJ15, SCN11A, KCNK18, KCNQ5, GJA8, TRPV1, CHRNB4, CHRNB2, KCNJ14, CACNG4, CATSPER3, GABRR2, KCNA3, CHRNG, GABRR1, TRPM6, AQP8, GLRA3, CHRNA7, KCNJ12, KCNC2, KCNK17, CACNA2D1, CLIC4, HTR3C, KCNK4, CACNA1E, AQP12B, KCNH8, GJB4, ANO3, CACNG1, GRIN2B, GRIN2A, GRIK5, KCNG2, GJC1, AQP9, KCNT2, KCNJ13, KCNQ2, LRRC8A, GABRP, SCNN1G, KCNJ18, VDAC3, ASIC3, CLCN6, GRIN3B, PKD2L1, ANO9, KCNJ10, KCNH7, SCN8A, GLRA2, BEST4, CACNA1D, GRIA4, KCNC4, TRPM5, RYR2, KCNH5, CACNG7, KCNK3, CACNA1A, KCNK15, SCNN1B, CACNA1I, CLCN7, KCNC1, KCNH2, CACNA2D3, GRIK4, TRPV2, GABRE, SCN3B, KCNK2, AQP6, P2RX7, MCOLN1, GJE1, CHRND, CHRNA4, TRPC5, KCNS1, GRIN3A, KCNQ1, CNGA4, ITPR2, KCNJ3, GJC2, KCNK12, TRPV5, KCNK16, GABRB3, TRPV4, NALCN, GRIN2C, KCNH3, P2RX3, CHRNB1, KCNJ11, TPCN2, KCNH6, CATSPER1, KCNA7, CHRNA1, CLCN3, KCNJ6, KCNN3, GLRA1, ASIC2, TRPM1, ANO5, PKD2L2, CACNB1, ANO4, GABRQ, CNGB3, TRPC4, KCNK5, GABRB2, GABRG1, KCNN1, GJB7, GABRA3, CACNB4, SCN10A, KCNG3, TPCN1, KCNH4, TRPC1, TRPC3, GRIA3, GABRD, AQP11, CLCN5, KCNB1, GABRA6, HVCN1, TRPV3, RYR1, SCN4A, KCNS2, CLCN4, AQP1, CATSPERD, CACNA2D2, ASIC4, SCN3A, PKD2, KCND3, GABRG3, CNGA1, HCN3, RYR3, LRRC8C, ASIC1, BEST3, ANO8, P2RX6, ITPR1, GRIA1, GRIN1, LRRC8B, KCNJ1, KCNN2, KCNJ8, TRPM8, HTR3D, CATSPER4, GJA9, KCNA2, CACNA1F, MIP, GJA10, CATSPERG, TRPA1, ANO1, CACNA1B, GABRA1, ZACN, SCN9A, ANO2, HTR3A, KCNN4, AQP2, GRIN2D, KCNS3, TRPC6, GJA3, SCNN1D, GJB6, SCN5A, GJA5, CFTR, CHRNA2, CACNG8, CHRNA10, CACNG5, KCNQ4, SCN4B, ASIC5, KCNJ4, CACNA1C, CACNG3, KCNQ3, CHRNA9, P2RX2, CHRNA5, GJA4, KCNK7, TRPM2, VDAC2, CLIC3, TRPC7, GABRB1, KCNA1, KCNK1, SCN1A, GJB2, CNGB1, VDAC1, LRRC8D, GRID2, KCNV2, CACNB2, BEST1, KCNT1, GABRA2, KCNG4, CATSPER2, KCNU1, KCNB2, GJB1, AQP12A, CLCN1, GJD3, CACNA2D4, CNGA3, GRIA2, TRPM7, GABRG2, KCND1, CLIC5, HTR3B, KCNK10, SCN1B, CATSPERE, CATSPERB, MCOLN2, ANO6, GABRR3, SCN2A, CACNG6, LRRC8E, KCNK6, KCNK13, AQP10, BEST2, GABRA4, P2RX1, GJD4, GLRB, KCNJ9, TRPM4, GJB5, KCNV1, TRPV6, MCOLN3, ANO7, CLCN2, CACNA1S, HCN2, AQP7, KCNA5, KCNF1, GJD2, CACNB3, CACNA1H, CHRNB3, CLIC2, GABRA5, AQP4, KCNC3, KCNJ2, KCNA6, CACNA1G, GJB3, CLIC6, CHRNE, HCN4, KCNMA1, KCNK9, KCNA4, KCNH1, CLCNKB, TRPM3, CACNG2, CLCNKA, GRIK1, ITPR3, KCNJ5, KCNG1, ANO10, HTR3E, CHRNA6, KCND2, HCN1
Column: Table_2.xlsx-HGNC-HGNC_ID; Table_2.xlsx-HGNC-Approved_symbol; Table_2.xlsx-HGNC-Ensembl_gene_ID
Caption: ( Figure 2C ), 323 ion channel genes were obtained and are summarized in **Table S2**  The 323 ion channel genes  Click here for additional data file

Genes (78): CHRNG, GRIN2B, ZACN, CACNG1, GJC1, TRPV5, CATSPERG, CATSPERD, KCNF1, CATSPERE, HCN2, CATSPERB, CHRNB1, SCN4A, ASIC1, KCNMA1, ASIC5, TRPC6, GJE1, RYR2, KCNA1, GRIN2A, GRIA1, TRPM1, ANO4, AQP12A, ANO10, GRIK2, LRRC8A, P2RX2, BEST3, CACNB1, GJA10, CHRNA1, SCNN1A, ANO6, GRIK1, KCNQ3, GRIN1, CLIC6, GLRA2, CACNA1B, TRPA1, TRPV1, GJA9, GRIN2C, AQP1, GJC2, SCN5A, BSND, GRIA4, LRRC8D, NALCN, TRPC7, CACNB3, HCN1, P2RX6, BEST4, ASIC4, KCNJ6, AQP6, KCNA4, GRIK4, GJA3, GRIN2D, AQP7, KCNH2, BEST2, AQP12B, KCNG1, SCN11A, KCNC4, KCNC3, CACNA1E, ASIC3, TRPV6, BEST1, GLRA1
Column: Table_2.xlsx-HGNC-Previous_symbols
Caption: ( Figure 2C ), 323 ion channel genes were obtained and are summarized in **Table S2**  The 323 ion channel genes  Click here for additional data file

Paper: PMC9650652
